Paper: PMC10562725
Source: Rummagene, which extracts columns of genes from supplementary tables. Genes are given as human symbols even where the study used another organism, and not in the table's order.

Column: DataSheet1.CSV--Gene_Protein
Caption: Click here for additional data file
Genes (193): ABCB10, ADRB1, ANK1, AP1B1, APOE, AQP10, ARAP1, ARID4A, ART3, AZIN1, BAK1, BANP, BCL2, BCL2L11, BEND7, BMAL1, BMF, BMPR2, BNIPL, BRAF, BTD, CAMK2G, CBX1, CCDC88B, CCDC92, CCND1, CCND2, CDK2AP1, CDKAL1, CDKN1B, CDKN2C, CEBPB, CEP120, CEP68, CHD1, CHD4, COLGALT2, COPB1, CRY2, CTBP1, DCAF12, DNM3, DTNB, EMSY, ERBB4, ERLIN1, ERN1, ETF1, ETS1, ETV1, EYA1, FAF1, FCGRT, FGFR3, FGFR4, FOXK1, FOXP1, FSD2, FTO, FXYD6-FXYD2, GDF6, GINS2, GMEB1, GPSM1, GRB10, GRB14, GTF2I, HAT1, HDAC9, HERC1, HEY2, HHEX, HLA-C, HLA-G, HMG20A, HNF1A, HNF1B, HNF4A, HSD17B12, HSF1, HSPA12A, HTT, IGF1R, IKZF2, INSR, IPO9, ITPR2, JADE2, JMJD1C, KIF3C, KIF5A, KL, KPNA3, L3MBTL2, L3MBTL3, LCORL, LDHB, LONRF1, MAD1L1, MAGI2, MAML3, MARK3, MED23, MERTK, MRAS, MTOR, MYBL2, MYO19, MYO5A, MYO5C, NAGLU, NEUROG3, NF1, NMI, NOL4, NOS1, NOTCH2, NUDT21, NUS1, NYAP2, PCBD1, PCNT, PDCD4, PEPD, PGM1, PGRMC2, PIK3R1, PKLR, PLA2G6, PML, PPARG, PPIP5K2, PRC1, PRDX5, PRKAB2, PRKD1, PROX1, PSMC2, PSMD6, PSRC1, PTEN, PTPN9, QKI, RALY, RANBP17, RASA1, REV3L, RNF6, RORA, RPS6KA1, RPTOR, RREB1, SINHCAF, SLC30A8, SLC41A1, SMARCC1, SMUG1, SPG7, SPRY2, SREBF1, ST6GAL1, STAU2, STK11, STK17B, STRBP, TCF12, TCF19, TCF3, TCF4, TCF7L2, TFAP2B, TLE1, TOM1, TRHR, TRIM63, TRPS1, TRPV5, TSHZ2, TSHZ3, TTN, UHRF1, VAV2, VGLL3, VPS11, WWTR1, YWHAH, ZBTB26, ZEB2, ZNF236, ZNF346, ZNF76, ZNHIT3, ZZEF1
